Gene lists read by software from the paper's tables and supplementary files (Rummagene). Names were converted to human gene symbols, whatever the organism studied; row order is not kept.

Genes (6): HNF4A, HNF1A, ABCC8, HNF1B, INS, GCK
Column: PEDI2025-8155443.nxml-Table_1-Gene; 8155443.f1.docx-0-Type_of_MODY

Paper: PMC12017003
